Paper: PMC10984622 (part 4 of 6)
Gene lists read by software from the paper's tables and supplementary files (Rummagene). Names were converted to human gene symbols, whatever the organism studied; row order is not kept.

Column: pwad038_suppl_supplementary_table_s4.xlsx-P2_Tamoxifen-Vivo_DN
Genes (794): AAR2, ABCA1, ABCC1, ABCC10, ABCG1, ABHD12B, ABT1, ACACA, ACAD9, ACLY, ACOT2, ACOT9, ACP1, ACSL3, ACTL10, ADA, ADAM9, ADCY3, ADGRE2, ADGRE5, ADGRG5, ADGRL1, ADIPOR1, AGTRAP, AHCY, AIDA, AKAP1, AKR1A1, ALDH4A1, ALG1, ALG5, ALKBH3, ANKFY1, ANKRD22, ANKS6, ANXA2, ANXA3, ANXA4, ANXA6, ANXA7, AP2B1, APCDD1, APEH, APMAP, APOBEC3B, APOL1, APOL2, AREL1, ARFRP1, ARHGAP23, ARHGAP30, ARHGAP44, ARHGEF1, ARL16, ARRB2, ARVCF, ASB1, ASB9, ASIC2, ASPHD2, ASPSCR1, ASS1, ASXL1, ATOX1, ATP11A, ATP13A2, ATP6V0E1, ATXN7L2, AUNIP, AUP1, AXIN2, B3GALT6, B4GALNT4, B9D1, BACE2, BAX, BCAP31, BCKDK, BCL2L1, BIK, BIN3, BLACAT1, BLMH, BLTP2, BMAL2, BOK, BRD3OS, BRSK2, BSPRY, BTG3, BTN1A1, C12orf43, C15orf62, C17orf100, C1GALT1C1, C1GALT1C1L, C1QBP, C1orf74, C2, C6orf132, CAD, CAMKK1, CASC3, CATSPERQ, CBX6, CCDC137, CCDC69, CCDC71, CCNH, CCNI2, CD47, CD58, CD74, CD81, CDC23, CDC25B, CDC45, CDH1, CDH3, CDK4, CEACAM6, CELF2, CEMIP, CEP72, CERS5, CFB, CGREF1, CHD1L, CHMP6, CHST14, CIAPIN1, CISD3, CITED4, CLBA1, CLCN6, CLCN7, CLPX, CLRN3, CMTM7, CNDP2, CNN3, CNNM3, CNP, COASY, COG1, COG2, COL16A1, COLGALT1, COMMD5, COPA, COPS7A, CPNE1, CPPED1, CR2, CRTAP, CSE1L, CTC1, CTIF, CTNS, CTSB, CX3CL1, CXCL16, CYB561D2, CYB5R1, CYBRD1, CYP24A1, DACT1, DAG1, DAP3, DARS1, DAZAP1, DCLRE1B, DCP1B, DDOST, DDX1, DDX20, DDX28, DDX42, DDX43, DHCR24, DHX32, DHX33, DHX35, DHX36, DHX8, DIMT1, DLGAP4, DMBT1, DNA2, DNAJB12, DNASE1L1, DNPEP, DNTTIP1, DOLK, DPM1, DPM2, DRAM1, DST, DUS1L, DUS3L, DUSP12, DVL2, DYNLRB1, ECHDC3, EDC3, EFNA4, EFTUD2, EIF2B2, EIF3I, EIF4EBP1, EIF6, EIPR1, ELAC2, ELMO2, ELN, ELOVL1, ELP3, ELP6, EMC1, EMC4, EMD, EMG1, EMILIN2, EMP3, ENTPD6, EP400, EPHB2, ERAL1, ERAP2, ERBB2, ERCC2, ERCC3, ERG28, ERGIC3, ETS1, ETV7, EWSR1, EXOC3, EXOSC8, FAAP100, FAF2, FAM117A, FAM50A, FASN, FAT1, FBXO41, FDPS, FECH, FERMT1, FGFR4, FJX1, FKBP11, FKBP1A, FKBP3, FKBPL, FLNC, FOCAD, FOXJ1, FOXK2, FOXQ1, FPGS, FRMD5, FZD6, G6PC3, GAL, GALK1, GALNT7, GBP4, GCFC2, GCLC, GCN1, GFUS, GGA3, GGCX, GID8, GJB4, GLA, GLB1, GLG1, GLO1, GMPR2, GNPDA1, GOSR2, GPCPD1, GPN1, GPS1, GPX2, GRAMD1A, GRAP, GRB7, GRHPR, GRINA, GSTT2B, GTF2H3, GTF2IRD1, GTF3C2, GTF3C3, HACL1, HAUS1, HAUS5, HDAC3, HDGF, HEATR6, HERC2, HLA-DQB1, HMGCR, HMGXB3, HNRNPR, HP1BP3, HPDL, HROB, HTRA2, HUNK, HYAL2, HYAL3, ICAM1, IFITM3, IFNGR1, IFRD2, IFT57, IFT70A, IGF2R, IL15RA, IL18, IL22RA1, IL23A, IL27RA, IL32, ILF3, INSIG1, INTS14, IPO9, IRAK1, ITGA3, ITGB4, JUP, KATNIP, KCNJ12, KCNMB4, KHDC1, KHK, KIAA1549, KIAA1614, KLHL14, KLHL29, KPNA7, KPTN, KRT6B, KSR1, L1TD1, L3MBTL4, LAMC1, LAMC2, LAPTM4B, LARGE2, LCK, LCMT2, LEMD1, LGALS3BP, LGMN, LHFPL7, LIG3, LIPG, LLGL1, LMAN1, LPCAT1, LPIN1, LPIN2, LRP3, LRP4, LRP8, LRRC14, LRRC42, LRRC45, LSM12, LTBP1, LTBR, LYN, MACROH2A1, MACROH2A2, MAD2L2, MAGEA11, MAGEF1, MANBAL, MAPKAPK3, MARCHF7, MCM6, MCRIP1, MDFI, MED15, MED24, MELTF, MET, METTL18, METTL27, MFAP2, MFSD12, MID1IP1, MIEN1, MIF, MMP20, MPDU1, MPI, MRPL10, MRPL14, MRPL27, MRPL3, MRPL37, MRPL45, MRPL58, MRPS15, MRPS2, MRPS7, MSI2, MSRB1, MSTO1, MTA1, MTFMT, MTG2, MTHFR, MTMR1, MTOR, MTX1, MUC12, MUC13, MVB12A, MYO15B, MYO5B, MYOF, NAA35, NAA80, NAE1, NAGLU, NAGPA, NANP, NAT14, NAT9, NAXE, NBEAL2, NCLN, NCSTN, NEBL, NECTIN2, NECTIN4, NEK9, NELFE, NFE2L3, NKD2, NLE1, NLRC5, NME6, NMI, NMT1, NOB1, NOD2, NOLC1, NOS3, NPC1, NPFFR1, NPLOC4, NPM3, NPRL3, NRDE2, NRROS, NSDHL, NSMF, NT5C3B, NTMT1, NUP210, NUTF2, OAS3, OAT, OGFOD3, OGFR, OLA1, OLFM4, OPA1, OR2I1, ORAI2, ORC2, ORMDL2, ORMDL3, OXGR1, OXLD1, P3H1, PABPC4, PACSIN3, PADI1, PALB2, PAQR4, PARK7, PATZ1, PCCB, PCGF6, PCIF1, PCSK9, PDHB, PDPR, PELI2, PERP, PEX10, PEX19, PFDN1, PFKM, PHB1, PHF10, PHF19, PIEZO1, PIGO, PIGQ, PIGS, PIGW, PISD, PITRM1, PKP1, PLA2G2A, PLA2G4C, PLAU, PLEKHN1, PLPP2, PLPP6, PLXNA1, PLXNB2, PMM2, PMPCA, POLD1, POLDIP2, POLE2, POLR1A, POLR2C, POLR3H, POP1, POU2F3, PPA1, PPIB, PPT1, PRCP, PRDX1, PRDX4, PREX1, PRKAG1, PRKCA, PRKDC, PRMT1, PRMT6, PROCR, PRPF40B, PRR7, PRSS23, PSEN2, PSENEN, PSMA7, PSMB2, PSMB3, PSMB6, PSMC5, PSMD3, PSMD4, PSMD5, PSME1, PSME2, PSME3, PSME4, PTCD3, PTPN1, PTPRE, PWP1, PYCR3, PYGL, R3HDM4, RAB11FIP4, RAB15, RAB36, RAB5C, RAE1, RASD2, RASGRF1, RBBP9, RBL1, RBM12, RDH11, RECQL5, RELB, RELL2, RFC3, RFNG, RFT1, RFX5, RGS19, RHCG, RHNO1, RHOBTB1, RNF123, RNF126, RNF213, RPF1, RPL27, RPL7L1, RPN2, RPS4X, RPS6KL1, RPTOR, RPUSD1, RPUSD2, RTCB, RUNX1, RUNX2, RUVBL1, RUVBL2, RWDD2B, S100A9, SACS, SCARB1, SCD, SDAD1, SDF2, SDHC, SEC14L2, SEMA4D, SENP3, SERPINB1, SETD1A, SFR1, SH3TC2, SHANK3, SHC2, SHF, SHFL, SHMT2, SIGMAR1, SIL1, SKIC2, SLC17A9, SLC20A2, SLC25A10, SLC25A39, SLC28A3, SLC29A3, SLC2A6, SLC35B2, SLC35H1, SLC38A5, SLC38A7, SLC39A10, SLC6A6, SLC7A6, SLC9A8, SLC9B2, SMARCD1, SMPD2, SNAPC4, SNAPC5, SNAPIN, SNRNP200, SNRPA1, SNRPC, SNRPD2, SNX11, SNX17, SNX20, SNX5, SORD, SOX14, SP2, SP5, SPATA13, SPINK1, SPNS2, SPNS3, SPRYD4, SQLE, SREBF1, SREBF2, SRPX2, SRRM2, SRSF5, SSBP4, SSR4, STAT3, STAT5A, STK16, STMN3, STRAP, STRIP1, STRIP2, STX18, SULF2, SUSD1, SYNGR2, SYS1, TACO1, TACSTD2, TADA1, TAF15, TAF1B, TAF9, TBC1D16, TBC1D8, TBCD, TBXAS1, TCEAL3, TCF20, TEX261, TGFBRAP1, THAP4, THEMIS2, THRAP3, TIMM23B, TIMP1, TIPIN, TKT, TLCD1, TM9SF4, TMC5, TMC6, TMC8, TMEM158, TMEM161A, TMEM177, TMEM208, TMEM214, TMEM234, TMEM43, TMEM62, TMEM69, TMEM87B, TMPRSS3, TNFRSF1B, TNFRSF9, TNFSF10, TOE1, TOMM34, TOR1A, TP73, TPCN2, TPM4, TPMT, TPRKB, TRAF3, TRAP1, TRAPPC3, TRAPPC9, TREML2, TRIM25, TRIM47, TRIM65, TRIP6, TRIT1, TRMT6, TRPC4AP, TSNARE1, TSPAN18, TSR1, TUBGCP5, TUFM, TXNDC9, U2SURP, UBAC2, UBC, UBL4A, UBR4, UNC5CL, UNK, URAD, URB1, UROD, USP16, USP6NL, UTP14A, VAMP7, VPS25, VSNL1, WDR13, WDR35, WDR45B, WDR81, XPR1, XRN2, XXYLT1, XYLT2, ZBTB2, ZBTB42, ZBTB47, ZDHHC16, ZFPM1, ZKSCAN2, ZMYM3, ZNF22, ZNF335, ZNF341, ZNF346, ZNF511, ZNF513, ZNF580

Column: pwad038_suppl_supplementary_table_s4.xlsx-P3_Romidepsin-Vivo_UP
Genes (846): AADAT, ABCB10, ABCC6, ABHD12, ACAT2, ACO1, ACTR1B, ACVR1C, ACVR2A, ADI1, AFDN, AFG3L2, AGMAT, AGO4, AGTPBP1, AIFM3, AKAP19, AKAP7, AKNA, ALDH3A1, ALDH4A1, ALDH5A1, ALDH6A1, ALDH7A1, ALDOB, ALKBH3, ALMS1, ANAPC13, ANAPC5, ANAPC7, ANKRD12, ANKRD28, ANKRD9, ANP32B, ANXA4, AP4S1, APAF1, APLN, APOBEC3C, APOBR, APPL2, ARF3, ARHGAP26, ARID4B, ARL6IP6, ARPIN, ARRDC4, ARSD, ART3, ASB9, ASF1B, ASH2L, ASL, ATAD2, ATAD5, ATF5, ATF6B, ATP2A3, ATP2C2, ATP5F1C, ATP8A1, AZGP1, B4GALT6, BAG4, BARD1, BAZ1A, BBS2, BCL2L14, BCLAF3, BDH1, BECN1, BOD1L1, BORCS7, BRCA2, BRCC3, BRI3BP, BRIP1, BRSK2, BRWD1, BST2, BTD, BTG3, BTNL3, BTNL9, C10orf67, C18orf32, C2CD5, CACNA1D, CADPS2, CAMK2G, CAMKK2, CARMIL1, CARS2, CASD1, CASP2, CASP6, CBX7, CCDC117, CCDC191, CCNE1, CCNE2, CCNY, CCSER2, CD46, CDC123, CDC25A, CDC45, CDC6, CDCA7, CDH17, CDHR3, CDK2, CDK5RAP2, CDKN2C, CELF2, CENPK, CENPU, CENPV, CEP20, CEP250, CEP70, CEP78, CFAP251, CFAP69, CFAP92, CGAS, CHAF1B, CHCHD7, CHD1L, CHDH, CHEK1, CHKA, CHMP3, CISD3, CIT, CKB, CKMT2, CLASP2, CMBL, CMPK1, CMPK2, CNEP1R1, CNP, CNTRL, COMT, COP1, COPG2, COPRS, COQ2, COQ7, CORO2A, CORO7, COX11, CPM, CPSF6, CREB5, CRIPTO, CRPPA, CRYZL1, CSNK2A2, CST3, CTNNAL1, CTNNBIP1, CTSO, CTSV, CUL4A, CX3CL1, CXADR, CYP20A1, CYP27A1, DAAM1, DAPK2, DARS2, DAZAP2, DCAF16, DDC, DDHD2, DDX17, DDX46, DDX5, DDX6, DDX60L, DEDD2, DEK, DENND10, DERA, DGKE, DGKH, DHFR, DHRS11, DHRS12, DHTKD1, DHX58, DIDO1, DMAC1, DMAC2L, DMTN, DNA2, DNAAF11, DNAJC21, DNAJC22, DNM1L, DNPEP, DOCK1, DOCK7, DONSON, DOP1B, DPCD, DPM1, DPP8, DRC4, DSN1, DTL, DYNC2I1, DYNC2I2, DYRK1A, E2F1, E2F2, E2F8, EEF2K, EFR3B, EIF1AD, EIF3A, ELAPOR1, ENSA, EOGT, EPB41L4B, EPCAM, EPHX2, EPS15, EPSTI1, ERMP1, ERN2, ESAM, ETFA, EWSR1, EXO1, EXOC6, EXOSC9, EXPH5, F2R, FAAH, FABP6, FAHD1, FAM107B, FAM111B, FAM161A, FAM221A, FAM234A, FAM76A, FANCA, FAR2, FARSB, FBXL20, FBXO34, FBXO36, FBXW2, FCGRT, FDFT1, FDX1, FEN1, FERMT1, FERMT3, FES, FGD4, FGFBP1, FGFR3, FHOD3, FOXA3, FPGS, FUS, FUT7, G3BP2, GAB2, GALE, GALNT12, GALNT6, GATAD1, GATAD2B, GATD3, GCFC2, GCNT1, GCNT4, GDE1, GDPD2, GGNBP2, GIMAP2, GINS1, GINS2, GLB1, GLE1, GLMN, GMDS, GMNN, GNAQ, GPAT2, GPBP1L1, GPD1L, GPN1, GPR153, GPR15LG, GPR160, GRTP1, GSAP, GSK3B, GTF2H3, GTF3C4, GTF3C6, H2AC6, H2AZ1, H2BC12, H4C9, HAT1, HAVCR1, HCFC1R1, HEATR3, HELLS, HERC3, HERC5, HERC6, HES6, HEXA, HGSNAT, HIPK2, HMCES, HMCN2, HMGB2, HMGCR, HMGCS1, HNF1B, HNRNPAB, HNRNPD, HNRNPDL, HNRNPK, HNRNPL, HP1BP3, HSD11B2, HSD17B7, HSD17B8, HSH2D, IAH1, ICA1, ICOSLG, IDI1, IFI27, IFI35, IFI44, IFI44L, IFNLR1, IGIP, IHH, IL17RE, IL33, IMMP2L, IMPA2, IMPACT, INAFM1, ING1, INPP5J, INSIG1, IVD, JMJD6, KANK2, KBTBD2, KCNQ1, KCTD3, KHDRBS1, KIF13A, KIF18B, KIF20B, KIF22, KIF24, KLHDC4, KLHL23, KLHL42, KNTC1, KRT10, KYAT3, LANCL2, LAP3, LARP1, LARP1B, LARP4B, LEPROT, LGALS4, LGALS9, LGALS9B, LGALS9C, LHPP, LIG1, LIN52, LMNB1, LONRF1, LRBA, LRIG3, LRP8, LRRC2, LRRC20, LRRC26, LRRC3, LRRC31, LRRC57, LRRCC1, LUC7L3, LYPLAL1, MAD2L1, MAP3K21, MAPK3, MAPK9, MAPRE1, MARCHF3, MARCHF6, MARCHF8, MARCKSL1, MASTL, MATN2, MCCC1, MCM10, MCM2, MCM3, MCM4, MCM5, MCM6, MCM7, MCM9, MCMBP, MCUB, MDM2, MED14, MEST, MGLL, MGME1, MICU2, MIMS2, MLX, MLXIP, MMAB, MMP24OS, MMS22L, MOB3C, MOGAT2, MOSPD2, MPDU1, MRE11, MRPL49, MSH2, MSH6, MSMO1, MTAP, MTARC1, MTCL1, MTMR10, MTR, MTSS1, MUC20, MUC3A, MVD, MVK, MYBL2, MYEF2, MYH1, MYH2, MYORG, NAA16, NAA35, NAE1, NASP, NCBP3, NCOA6, NCSTN, NDUFA12, NDUFA5, NDUFB5, NDUFS1, NFIA, NFIB, NINJ2, NIPSNAP2, NIPSNAP3A, NLN, NMRAL1, NMT2, NOL4L, NOL9, NOPCHAP1, NOX1, NR1I2, NSMCE4A, NSRP1, NT5DC1, NUBPL, NUDT19, NUMA1, NUTM2A, NUTM2B, NUTM2E, OCA2, OFD1, OPA1, ORC1, ORC6, ORMDL2, OSBPL9, OSGEP, OTULINL, OVGP1, PAH, PAIP1, PAK6, PARD6B, PAXBP1, PBK, PCCB, PCK2, PCLAF, PCMTD2, PCNA, PCYT1B, PCYT2, PDE8A, PDE9A, PDHB, PDLIM3, PDPR, PDSS1, PEA15, PEX7, PFKFB2, PFKL, PHETA1, PHF10, PHF13, PHF19, PHKB, PHLPP2, PI4K2B, PIAS2, PIERCE1, PIGF, PIGZ, PIWIL4, PLA2G12A, PLAGL2, PLBD1, PLCB3, PLCB4, PLCD1, PLEKHJ1, PLGRKT, PLPP6, PMF1, PODXL2, POFUT1, POGLUT3, POLA1, POLD3, POLE2, POLE4, POLR3B, PPA2, PPCS, PPIF, PPIG, PPIP5K1, PPM1B, PPP1R10, PPP1R14D, PPP1R1B, PPP3R1, PPP4R1, PPWD1, PRDM16, PRKAB1, PRKAG2, PRKDC, PRMT3, PRTFDC1, PRXL2A, PSIP1, PSMB10, PSPC1, PTK2, PTPN18, PTPN9, PTPRA, PTPRK, QDPR, QTMAN, RAB12, RAD1, RAD51AP1, RASEF, RBBP7, RBM12, RBM25, RBMX, RC3H1, RC3H2, RCAN3, RCN2, REEP3, REST, REV1, RFC3, RFC5, RHBDL2, RHNO1, RIPPLY3, RMI2, RNF144A, RNF168, RNF220, RNF38, RNF4, RNPEP, RPGR, RPIA, RPP14, RPS6KL1, RRM2, RSBN1L, RSPH14, RSRP1, RTF1, RTKN2, RUBCNL, RXFP4, S100PBP, SAR1A, SATB1, SAXO5, SC5D, SCAPER, SCCPDH, SDHA, SDHC, SECISBP2, SELENBP1, SEMA4D, SEMA4G, SENP6, SERPIND1, SFT2D2, SFXN2, SHLD2, SHMT1, SHROOM4, SHTN1, SIAE, SIAH2, SIMC1, SIN3A, SKA2, SLBP, SLC11A2, SLC12A2, SLC17A4, SLC18A1, SLC18B1, SLC25A1, SLC25A16, SLC25A24, SLC25A36, SLC25A40, SLC30A4, SLC39A11, SLC39A5, SLC44A1, SLC71A2, SLC8A1, SLTM, SLX4, SMAD4, SMAD9, SMAGP, SMC6, SMIM19, SMIM30, SMIM32, SNRPA1, SNX14, SNX20, SOD3, SOWAHB, SPMIP10, SPMIP5, SPPL2A, SPPL3, SQLE, SRP9, SRSF2, SS18, SSBP3, SSH2, SSPN, SSX2IP, STARD4, STARD7, STAT1, STAT5A, STK39, STOX1, SUCLG2, SULT1B1, SUMF1, SUMO2, SUMO3, SUPT6H, SUSD1, SVIP, SYN3, SYNM, TAF15, TAF5L, TAF9, TARBP1, TBC1D1, TBL1X, TBL1XR1, TBXAS1, TCAF1, TCEA3, TCF19, TCTN2, TDRD7, TENT4A, TFDP2, TFF3, TGFBR1, TGIF2, TGM3, THOC6, THRAP3, TICRR, TINAG, TK1, TKFC, TLN2, TLR2, TM9SF3, TMBIM4, TMEM106C, TMEM141, TMEM144, TMEM170A, TMEM18, TMEM219, TMEM229B, TMEM230, TMEM41B, TMEM87A, TMEM97, TNFRSF11A, TNNI1, TOR3A, TP73, TPM1, TPPP, TPR, TRAF5, TRIM33, TRIO, TRIT1, TRMT2B, TSC22D3, TSPAN15, TSPAN8, TST, TTC12, TTC19, TTC32, TTC39B, TTF2, TUBB4B, TUT7, TXNDC16, TXNRD3, TYMS, TYRO3, UACA, UBA2, UBB, UBE2E3, UBE2N, UBE2Q2, UBE2W, UBTD2, UHRF1, UMODL1, UNG, UPF3A, UQCRC2, UQCRFS1, URI1, USH1C, USP16, USP18, USP31, USP40, VASH2, VAV2, VKORC1L1, VPS35, VRK1, VSTM2L, WARS2, WDR11, WDR76, WSB1, WTAP, XPA, YEATS4, YWHAH, ZBED3, ZBTB34, ZBTB8A, ZFP30, ZFTA, ZG16B, ZMYM2, ZMYND19, ZNF10, ZNF121, ZNF124, ZNF26, ZNF33A, ZNF33B, ZNF362, ZNF367, ZNF385C, ZNF420, ZNF440, ZNF488, ZNF521, ZNF528, ZNF529, ZNF544, ZNF575, ZNF605, ZNF652, ZNF682, ZNF721, ZNF736, ZNF823, ZNF888, ZNF93

Column: pwad038_suppl_supplementary_table_s4.xlsx-P3_Romidepsin-Vivo_DN
Genes (834): A4GALT, AARS1, AARS2, ABCA3, ABCA5, ABCA7, ABCB1, ABCC5, ABCD1, ABI2, ACHE, ACIN1, ACOT7, ACTR3B, ADAMTS14, ADAMTSL5, ADCY7, ADGRB2, ADGRE2, ADGRG5, ADGRL1, ADM, AGFG2, AHSA1, AIM2, AMACR, AMMECR1, AMOT, AMPD2, ANKRD13B, ANKRD52, ANKZF1, ANTXR2, AP1M1, AP2A2, AP5B1, AP5S1, APBA3, APOE, ARAP1, ARAP3, ARCN1, AREG, ARFGAP3, ARFRP1, ARHGEF11, ARHGEF17, ARL10, ARL4C, ARRDC3, ASB4, ATF3, ATG4A, ATG4C, ATG9A, ATP13A1, ATP6AP1, ATP6V0B, ATP7A, ATXN7L2, AVPR2, AXIN2, B4GALNT4, BACE1, BANP, BCAM, BCL6, BCO2, BCOR, BET1, BHLHE40, BICD1, BNIP5, BRSK1, BTRC, C12orf43, C12orf57, C15orf40, C19orf25, C19orf44, C1S, C20orf96, C2CD4C, C2orf42, C3, C6orf132, CA11, CACYBP, CALR, CANT1, CAPN10, CAPN15, CAPN7, CARD14, CARD8, CASKIN1, CASP8, CASP9, CAVIN1, CBX6, CCDC142, CCDC22, CCDC71, CCDC78, CCDC9, CCN1, CCT3, CDC25B, CDC37, CDCP1, CDK11B, CDK16, CDK19, CDK2AP2, CDKN2A, CDYL2, CEACAM1, CEACAM19, CEBPD, CELSR2, CELSR3, CEP112, CERK, CGGBP1, CGRRF1, CHERP, CHI3L1, CHMP7, CHORDC1, CHPF, CHPF2, CHST12, CHTF8, CIART, CILP2, CLASRP, CLDN1, CLDN4, CLEC16A, CLIC5, CLIP2, CLK3, CLPTM1, CLSTN3, CMTM1, CNOT3, CNTNAP1, COL18A1, COMMD5, COPB2, COPS7A, COPS7B, COQ8B, CPAP, CPEB3, CPLANE1, CRAT, CREB3L2, CREM, CROCC, CSGALNACT1, CSRNP1, CTIF, CTNS, CTR9, CWC27, CXCL8, CXCR4, CXXC1, CXXC5, CYB561D1, CYBC1, CYREN, CYSRT1, CYTH2, DAGLB, DAPK3, DBF4B, DCAF7, DDX23, DDX49, DEF8, DEGS1, DENND4B, DGAT2, DHX34, DHX37, DIS3L2, DMBT1, DMPK, DMWD, DNAI4, DNAJA4, DNAJB11, DNAJB2, DNAJC12, DNASE1, DNHD1, DOCK10, DOCK6, DOT1L, DPP4, DPYSL3, DSG3, DUOX2, DUOXA2, DUSP1, DUSP22, DUSP4, DUSP5, DVL1, DYRK3, DZIP3, EDC3, EDN1, EEF1D, EFNA1, EGLN3, EGR2, ELF3, ELK1, ELL2, ELOF1, EMP3, ENGASE, ENKUR, ENTREP3, EPG5, EPHA2, EPOR, EREG, ERICH2, ERO1B, ETS1, EXOC6B, FADS3, FAM168A, FAM234B, FAN1, FBH1, FBXL18, FBXL19, FBXO17, FBXO44, FGF19, FHIP1A, FILIP1L, FKBP4, FKBP7, FLCN, FLRT1, FMN1, FNDC3B, FNDC4, FSTL3, FUT3, FXR1, FZD5, GAA, GABBR1, GAD1, GADD45B, GALK2, GAMT, GAS2L1, GBF1, GBP3, GDF15, GDI1, GGA1, GIPR, GJA3, GLA, GLIS2, GLS, GMPPA, GNAI2, GNB1L, GNG5, GPR108, GPR137, GPR137B, GPR37L1, GPRASP3, GPRIN2, GRAMD2B, GRAMD4, GRHL2, GRWD1, GTF2F1, GTF2H2, HDAC4, HECTD3, HEXIM1, HGS, HIF1AN, HKDC1, HM13, HMG20B, HNRNPH3, HNRNPU, HOMER3, HOOK2, HOXB6, HPCAL1, HSP90AA1, HSP90AB1, HSPA4, HSPA4L, HSPA5, HSPA6, HSPA8, HSPB1, HSPB8, HSPG2, HSPH1, HTRA1, HYOU1, ICAM1, IER3, IFT27, IFT46, IFT57, IGFBP5, IGSF9B, IKBKB, IL18, IL1A, IL1R1, IL6R, ILRUN, INHBA, INTS3, INTS8, INVS, IPO13, ISG20, ISM1, ITGA5, ITPRIP, JADE2, JAG1, JAK3, JRK, JUN, KAT2A, KCND1, KCNIP4, KCNK1, KCNK15, KCTD7, KDM4B, KDM5C, KDM6B, KIAA0513, KIFC3, KISS1, KISS1R, KLC2, KLC3, KLF10, KLF4, KLF6, KLHL17, KRI1, KRT5, KRT6B, L1CAM, LAMA3, LAMB2, LAMB3, LAMC2, LAYN, LBH, LCN2, LDLRAP1, LEF1, LEPR, LGALS8, LIF, LIPE, LMAN2L, LMBR1L, LMTK3, LNX1, LPCAT1, LRP5, LRRC14, LRWD1, LSG1, LUC7L, LYST, MAD1L1, MAD2L2, MAEA, MAGT1, MAN1A1, MAN2B1, MANF, MAOB, MAP2K6, MAP3K10, MAP3K9, MAPK11, MAPK8IP2, MBD1, MBD5, MBOAT7, MCPH1, ME1, MECP2, MED8, MEGF11, MEGF8, MEN1, METTL13, MFAP1, MFGE8, MFSD12, MICALL2, MIER2, MIGA2, MIIP, MINK1, MINPP1, MITF, MLLT1, MMP17, MOB2, MOGS, MON1A, MORF4L2, MPZL3, MRM1, MRPL34, MST1, MTA1, MTMR9, MUC13, MYC, MYEOV, MYO18A, MYPOP, MYT1, NABP2, NAGS, NAIF1, NARF, NCDN, NCOA5, NDRG1, NDRG3, NDRG4, NEDD9, NEURL4, NEUROD1, NFKBIZ, NFYA, NFYC, NIPAL3, NME7, NMNAT2, NOS2, NOTCH3, NPEPPS, NPRL3, NPY4R2, NR1D1, NRSN2, NSUN6, NTN4, NUDC, NUDT9, NXF1, NXN, ODR4, OLFM2, OPN3, OSBPL5, P3H1, P3H3, PAF1, PANK4, PAQR3, PCBP1, PCDHGC3, PCSK5, PDCD11, PDE4A, PDE6D, PDGFB, PDGFC, PDP1, PEX6, PFAS, PFKFB3, PGGHG, PHF1, PHF21A, PHF6, PI3, PIAS3, PIBF1, PIGH, PIM3, PIP5K1C, PJA1, PKD1, PKNOX1, PLAAT3, PLAU, PLAUR, PLEKHA6, PLEKHG2, PLEKHG5, PLEKHM2, PLIN2, PLIN3, PLK3, PLOD1, PLOD3, PLPBP, PLPPR2, PLXNA1, PNPLA6, POLG, POLR3D, POLRMT, POMGNT2, PORCN, POU5F1B, PPARD, PPARGC1A, PPID, PPM1F, PPME1, PPP1R12C, PPP1R3F, PPP1R9B, PPP2R5B, PPP2R5D, PPP6R1, PRDM15, PRICKLE3, PRKAB2, PRMT2IP, PRMT5, PRNP, PROCR, PROX1, PRPF3, PRPF6, PRRG1, PRSS22, PRSS27, PSPH, PTDSS2, PTK2B, PTPRB, QRICH2, R3HCC1, RAB17, RAB24, RAB29, RABEP1, RAD51C, RAD52, RAET1L, RAF1, RAI1, RANBP10, RAPH1, RASL11A, RBM10, RBM14, RBM19, RBM22, RBM8A, RECQL5, REG3A, RELA, RELL2, REXO1, RFX1, RGP1, RGS16, RGS19, RHBDD1, RHBDF2, RHOF, RILPL1, RILPL2, RIMS3, RPAP1, RPS17, RPS19BP1, RPS28, RPS6KC1, RPUSD3, RRP8, RTKN, RTN2, RUFY1, RUNX2, S100A14, S100A2, S100A3, S100A4, SAFB2, SAMD4B, SBF1, SBNO2, SCAMP2, SCAMP3, SCG5, SCPEP1, SCRIB, SDF2L1, SEC24C, SEC24D, SEC31A, SEC61A1, SECTM1, SELENOK, SELENOM, SEMA4B, SEMA4F, SEMA6C, SEMA7A, SERP1, SERPINA1, SERPINH1, SERPINI1, SF3A2, SGK1, SH2D4A, SHC1, SHH, SIK1, SIRPA, SIRT6, SIX5, SKAP2, SLC12A7, SLC25A22, SLC25A23, SLC25A25, SLC26A11, SLC2A1, SLC2A12, SLC2A3, SLC30A1, SLC30A6, SLC35A2, SLC35B1, SLC35F5, SLC38A10, SLC39A14, SLC39A6, SLC3A2, SLC40A1, SLC4A1AP, SLC4A2, SLC4A3, SLC60A2, SLC6A9, SLC7A5, SLCO4A1, SLX4IP, SMG9, SMTN, SNAI1, SNAP47, SNAPC2, SNRNP70, SNX25, SNX3, SPRED3, SPRN, SPRYD3, SPSB2, SQSTM1, SRMS, SRRT, SRSF10, ST3GAL2, ST6GALNAC4, STC2, STIP1, STYXL1, SUFU, SUGP2, SUGT1, SULT2B1, SUPT20H, SUPT5H, SYT11, SYT8, SYVN1, TACSTD2, TAF6, TAGLN, TANGO6, TARS3, TASOR, TBC1D23, TBC1D25, TBC1D8B, TBCK, TBKBP1, TBL2, TBL3, TCEA2, TCEANC2, TCF7L2, TEP1, TFE3, TFIP11, TGFB1, TGIF1, TGM2, THAP1, THAP8, THRB, TIMM21, TIMP2, TLE3, TLR6, TM2D2, TMC6, TMEM127, TMEM132A, TMEM145, TMEM150A, TMEM177, TMEM259, TMEM38A, TMEM43, TMEM80, TNFRSF10D, TNFRSF21, TNIK, TNNT1, TNNT2, TNS4, TOM1L2, TPCN1, TPD52L2, TRABD, TRAF1, TRAM1, TRAPPC2, TRIB1, TRIM15, TRIM25, TRIM40, TRIM41, TRIM46, TRIM7, TRIP11, TRMT44, TRMU, TSC22D1, TSC22D4, TTBK2, TTI1, TTYH3, TUBGCP4, TUBGCP6, U2AF2, UBALD1, UBC, UBE2M, UBFD1, UBR1, UBTD1, UBXN2B, UFSP1, ULBP2, UNC119, UNC45A, UNC5CL, UPP1, UPRT, USP19, VGLL4, VMP1, VPS18, VPS50, VPS9D1, WDR27, WDR7, WDTC1, WRAP53, WWC2, XPO7, XRRA1, YARS1, YBX2, YEATS2, YJEFN3, YTHDC1, YY2, ZBTB17, ZC3H18, ZC3H3, ZC3H4, ZCCHC7, ZDHHC14, ZFAT, ZFHX2, ZFP36L1, ZFR, ZFYVE28, ZKSCAN7, ZMIZ1, ZMYND8, ZNF276, ZNF335, ZNF385A, ZNF460, ZNF484, ZNF558, ZNF628, ZNF638, ZNF692, ZNF697, ZNF710, ZNF81, ZNF862, ZNHIT2, ZSCAN20, ZSCAN21, ZXDC
